Source: Rummagene, which extracts columns of genes from supplementary tables. Genes are given as human symbols even where the study used another organism, and not in the table's order.

Genes (22): TGFB1, CCL3, APP, IL1B, TNF, IL6, MMP9, MMP7, IFT122, VEGFA, CXCL10, HGF, IL18, TIMP4, L1CAM, IL10, CXCL8, XCL1, NCAM1, IL4, CCL19, IL1A
Column: 11064_2025_4542_MOESM2_ESM.xlsx-CSF_proteins-Protein

Paper: PMC12449426
